Paper: PMC11716441
Gene lists read by software from the paper's tables and supplementary files (Rummagene). Names were converted to human gene symbols, whatever the organism studied; row order is not kept.

Column: med-2024-1079.nxml-Table_1-Gene_name
Genes (38): THRB, BACE1, TBXA2R, IL1B, ADRA2A, PNP, BCHE, MMP3, CAT, INS, PRKCB, GBA1, TGFBR2, TTR, F2, CBR1, MAPK10, RELA, AKR1C3, IL6, ITGB2, SOD1, CTSD, GSTP1, ESR2, POR, CA2, TNF, EGFR, CA12, PDE4B, RTN4R, PGR, MMP13, ALOX5, CASP3, HMGCR, CFB

Column: med-2024-1079.nxml-Table_3-Gene
Genes (5): IL6, GAPDH, TNF, EGFR, INS
